Source: Rummagene, which extracts columns of genes from supplementary tables. Genes are given as human symbols even where the study used another organism, and not in the table's order.

Genes (232): PRKAG1 SOCS7 NTN1 YWHAE FGF9 ANAPC5 FZD3 UBE2D3 EP300 CAPN2 WNT3A CD82 SKP1 PLCB1 FRAT2 MLLT3 MYC RPS6KB1 NRAS ACSL3 DNAJB1 PIKFYVE SEC23A ATP1B1 LIMD1 TBC1D4 DVL3 KMT2A ITGB3 BAMBI MAPK9 GNG12 MCM6 IPPK EIF2S1 NCOA4 ROCK2 COL4A2 RAD21 ACSL4 CANX WNT5A FOS PPP2R5C PTPN1 PPP3R1 PIK3C3 LMAN1 HOXA9 SNAI1 PTGS2 RB1 H4C16 EIF2AK3 DDX5 ELK4 TNFRSF10B MAPK14 SEMA6D ACVR1B FER EDEM3 CDC23 IQGAP1 EPHA4 CASP3 RAC1 SEC24C CAPN1 PTEN GSK3B MSH6 PIDD1 TGFBR2 ITGA6 SMURF2 BID HLA-A EPHA2 CCNE1 PIK3C2A SRF IRF1 FN1 NTN4 DNAJA1 MAPK8 HSP90B1 E2F3 DDX3X BPNT2 STT3B ARHGEF12 ID3 BMPR2 CRK ERO1B CTTN AJUBA CDC6 SMAD5 GOLPH3 FZD6 INHBA THRB H3-3B YWHAG HSPA8 CPEB2 INHBB CALM1 PIK3R3 YOD1 NCOA2 PGR PRKAB2 GNB1 KLF3 LATS2 BCL6 LMO7 SMAD1 PKMYT1 MDM2 SP1 STAT3 PPP2R1B EZR PTK2 SOCS3 PAK3 UBE2D2 AXIN1 PPP2CA CKAP4 PRKCSH FUT8 PBX1 DERL1 CDH1 BMP2K MED14 ABL1 PARD6B MED12 ROBO1 PRKAA1 IPMK CDKN1C DAAM1 PAK1 CHEK1 CDK6 PDIA6 FUS DNAJA2 CDKN1A PIP4K2B DERL2 GTF2A1 SEC63 GNG11 IRS1 UBE2D1 NRP1 DAD1 CHD4 SEC24A CCND2 ARAF ESR1 WWTR1 WEE1 DDB1 GAB1 PPM1D CCNB1 ACSL1 HMGA2 SOCS5 JAK1 ZEB1 LAMC1 TBL1XR1 H3-5 PRKACA IGFBP3 IGF1R PRKDC APPL1 PPP1CB CTNND1 RBPJ SEL1L ATP1B3 JUN ZFYVE16 ADIPOR2 HGF PFKFB2 CFL2 SOS1 ITPK1 CCDC6 SESN3 TEAD1 CKS2 PPP2R5A PPP1CC UGGT1 SLK YWHAZ PTPN11 STK4 UBE2G1 EPAS1 CPEB3 HSPA4L TPI1 CDC27 MED13 HDAC2 ORC6 CCNT2 RRM2 SRGAP1 UBR4 CTBP1 SEC24B PRLR PMAIP1 LTBP1
Column: KADI_A_2166345_SM5700.xls-Supplementary_Tables_S1-Tables_S1_miR-26a-5p_target_genes; KADI_A_2166345_SM5700.xls-Supplementary_Tables_S1-Unnamed_1
Caption: Supplemental Material  Click here for additional data file

Paper: PMC9891161
